Paper: PMC1800356
Source: Rummagene, which extracts columns of genes from supplementary tables. Genes are given as human symbols even where the study used another organism, and not in the table's order.

Column: msb4100114.nxml--Symbol
Caption: their binding-site motifs were highly enriched in our foreground sets. Results are summarized in **Table IV**  Evidence for expression and classification quality of binding-site motifs for factors with known tissue-specific regulatory rolesFactorHNF-1HNF-3HNF-4HNF-6C/EBPDBPMEF-2SRFMyoDSp1SRYCREMRFX
Genes (15): ACTN2, CACNG1, CKM, MYBPC2, MYF6, MYH2, MYL11, MYOD1, MYOT, SGCG, TNNC2, TNNT3, TPM3, TRIP10, VAMP5

Column: msb4100114.nxml--Unnamed_1
Genes (8): CREM, DBP, FOXM1, MYEF2, ONECUT1, RFX1, SRF, SRY
